Gene lists read by software from the paper's tables and supplementary files (Rummagene). Names were converted to human gene symbols, whatever the organism studied; row order is not kept.

Genes (53): ITGAM, CXCL16, ARF1, PSAP, TIMP1, MIF, NMB, APP, VCAM1, CALR, IL16, ADAM9, TGFB1, HMGB1, LGALS3, FN1, XCL1, IFNG, APOE, CXCL3, ITGB2, CD6, GSTP1, ADM, AIMP1, HMGB2, ITGB1, CD2, ANXA1, SPP1, SELL, RTN4, XCL2, HLA-DMA, ICAM1, TNF, MMP9, COPA, HLA-DRA, ICAM3, RPS19, NAMPT, CD86, LTB, PTPRC, LRPAP1, ITGA4, HSP90B1, A2M, COL1A1, ALCAM, GRN, CXCL13
Column: 41467_2024_49916_MOESM12_ESM.xlsx-Mac_LA_vs_lymphocytes-Unnamed_2

Genes (65): CTLA4, S1PR5, ALCAM, IFNAR1, CCR1, IFNGR1, FAS, SDC2, PTPRC, ITGB7, TNFRSF14, CD8A, F2R, ICAM1, TNFRSF1B, ITGA4, ANXA6, ITGB2, DAB2, LRP1, CD44, ITGAX, SORL1, LY96, CD6, TFRC, ITGAM, CD151, CXCR4, CD99, PTPN6, RACK1, RPSA, ITGAL, PDCD1, CD4, PTGER2, P2RY10, CXCR6, CD47, FCGR2B, CD36, SPN, ENG, FCGR2A, S1PR4, CCR7, C5AR1, CD74, PLAUR, IL7R, VCAM1, NRP1, TGFBR2, PTGDR, PTGER4, TNFRSF1A, ITGB1, FPR3, GPR65, CD28, CXCR3, PTAFR, IFNGR2, CLEC7A
Column: 41467_2024_49916_MOESM12_ESM.xlsx-Mac_LA_vs_lymphocytes-Unnamed_3

Genes (68): AREG, SPP1, PSAP, COL1A1, HLA-E, HSP90B1, NTS, GSTP1, DSG2, C3, CCL20, HLA-DMA, VEGFA, HMGB2, SAA1, FN1, TGFB1, AGRN, CXCL3, FGA, APOA1, CXCL10, CALM3, SERPINE2, LGALS3, COL2A1, HMGB1, ARF1, A2M, ADM, NMB, TFPI, MDK, AGT, CXCL2, SEMA3C, CALM1, APP, CALR, CXCL16, TF, NAMPT, CCL2, SERPINA1, MIF, ADAM9, NPW, ANXA1, MMP9, RPS19, HLA-A, TIMP1, COPA, HSPG2, RTN4, AIMP1, HEBP1, APOE, SERPING1, HLA-DRA, LRPAP1, ITGB1, HAS2, PTPRC, GRN, CD99, CFH, VTN
Column: 41467_2024_49916_MOESM12_ESM.xlsx-Mac_LA_vs_malignant_cells-Unnamed_2

Genes (58): CD151, CD99, ABCA1, PTPRC, NRP2, CXCR4, ITGA3, ITGA2, CLEC7A, INSR, MYLK, LY96, FCGR2A, ITGB2, ITGAM, FCGR2B, ITGB4, MET, DAB2, PTAFR, ITGB1, CD36, TNFRSF1A, RAMP1, SDC2, SDC4, CCR1, CD46, FOLR1, VTN, PLXNB2, CD4, CD44, RPSA, C5AR1, ATP6AP2, MSR1, TNFRSF14, ENG, NCSTN, FPR3, ANXA6, ITGAX, PLAUR, EPHB4, CD74, SCARB1, ERBB3, EDNRB, NRP1, TFRC, RACK1, SDC1, CD47, PTPRF, CDH1, LRP1, ITGA6
Column: 41467_2024_49916_MOESM12_ESM.xlsx-Mac_LA_vs_malignant_cells-Unnamed_3

Genes (74): CD58, HMGB1, HLA-F, CD28, RTN4, RPS19, ITGB2, CCL20, CXCL2, APOE, OSM, CD99, CXCL10, SPP1, VEGFA, TIMP1, LRPAP1, XCL2, FASLG, IL16, COL1A1, HLA-A, TIGIT, CD2, IFNG, CD86, ARF1, CALR, HLA-DRA, CXCL13, CALM1, BTLA, HLA-DMA, FN1, C3, SELL, XCL1, A2M, AIMP1, APP, TGFB1, VCAM1, ADM, CRTAM, LGALS3, HBEGF, THBS1, CD6, GRN, ALCAM, ICAM3, TNFSF13B, ALOX5AP, ICAM1, ITGB1, HSP90B1, SEMA4D, PTPRC, CXCL16, ANXA1, NAMPT, PSAP, PECAM1, LTB, TNF, NECTIN2, ITGA4, MIF, AREG, CXCL3, GSTP1, NMB, HMGB2, HLA-E
Column: 41467_2024_49916_MOESM12_ESM.xlsx-Mac_ES_vs_lymphocytes-Unnamed_2

Genes (75): ENG, ANXA6, NECTIN2, CD28, TNFRSF1B, ALCAM, C3AR1, FCGR2A, ITGAX, SORL1, ITGB1, CD47, RPSA, CD151, CD44, KLRC2, LRP1, CTLA4, CCR7, TIGIT, TNFRSF1A, GPR65, IL6ST, CLEC7A, CD46, ITGA4, CD8A, AGTRAP, CXCR6, TFRC, FCGR2B, ITGAL, PDCD1, F2R, CD4, PTGDR, TGFBR2, CXCR4, ITGAM, VCAM1, ICAM1, TLR2, CXCR3, CD74, PTK2B, FCN1, LPAR6, FAS, KLRD1, FCGR1A, C5AR1, TNFRSF14, PTPRC, CD99, ITGB2, FPR1, IFNGR1, PLAUR, PTGER4, CD2, PTGER2, RACK1, FPR3, ALOX5, IFNGR2, DAB2, ITGB7, S1PR4, CD36, CD6, PTPN6, LY96, SPN, S1PR5, IL7R
Column: 41467_2024_49916_MOESM12_ESM.xlsx-Mac_ES_vs_lymphocytes-Unnamed_3

Genes (71): MDK, HSPG2, AGRN, SPP1, TFPI, MIF, AREG, OSM, HLA-DMA, SERPING1, HSP90B1, PECAM1, HAS2, ARF1, A2M, GRN, VEGFA, NPW, COL1A1, RPS19, C3, CFH, VTN, NTS, LAMC2, PTPRF, TNFSF13B, APOE, NECTIN2, CXCL16, CXCL10, HEBP1, ADM, CCL20, LRPAP1, GSTP1, CD99, AGT, CXCL2, CALR, HLA-E, TGFB1, AIMP1, CALM1, THBS1, PTPRC, RTN4, APOA1, HMGB2, HMGB1, EREG, HBEGF, CXCL3, CDH1, SERPINE2, FN1, FGA, CALM3, DSG2, LGALS3, HLA-A, NAMPT, TF, APP, SERPINA1, COL2A1, CALM2, ITGB1, HLA-DRA, SAA1, ANXA1
Column: 41467_2024_49916_MOESM12_ESM.xlsx-Mac_ES_vs_malignant_cells-Unnamed_2

Genes (69): CD44, AGTRAP, CD47, FCGR2B, RACK1, C5AR1, RPSA, FPR1, ERBB3, TNFRSF12A, CD151, ITGAX, FPR3, TNFRSF1B, EDNRB, TFRC, MET, NCSTN, ANPEP, PLAUR, PTPRF, CXCR4, MYLK, RRBP1, ITGA6, SDC4, ITGA3, CD74, SCARB1, CD4, RAMP1, CD46, SORL1, FCGR2A, INSR, PLXNB2, CDH1, IL6ST, AXL, ITGB1, CD99, ITGAM, TNFRSF1A, TNFRSF14, C3AR1, ITGB2, VTN, SDC1, ITGA2, LRP1, SELENOS, DSG2, GPR65, ITGB4, ALOX5, MSR1, LPAR6, SDC2, EPHB4, LY96, ENG, DAB2, CDH17, FOLR1, ATP6AP2, CLEC7A, CD36, ANXA6, TLR2
Column: 41467_2024_49916_MOESM12_ESM.xlsx-Mac_ES_vs_malignant_cells-Unnamed_3

Genes (62): HLA-F, HMGB2, ALCAM, IL16, HLA-DMA, PTPRC, PSAP, CD86, SELL, HBEGF, SPP1, TNFSF13B, ITGB2, ARF1, A2M, CD6, CXCL13, NMB, LTB, HLA-E, HMGB1, SEMA4D, TNFSF12, CXCL2, CALR, CD99, C3, PECAM1, RPS19, LGALS3, HLA-A, ITGA4, GRN, TGFB1, TNF, MIF, CD28, FASLG, TIMP1, IFNG, CXCL16, XCL1, ICAM3, HLA-DRA, LRPAP1, ANXA1, XCL2, APOE, ITGB1, GSTP1, CD320, NAMPT, COL1A1, AIMP1, CXCL3, HSP90B1, RTN4, ALOX5AP, FN1, CD2, VCAM1, CALM1
Column: 41467_2024_49916_MOESM12_ESM.xlsx-Mac_AgPres_vs_lymphocytes-Unnamed_2

Genes (66): PDCD1, CTLA4, CXCR6, CD6, TGFBR1, RACK1, CLEC7A, LY96, CD47, C5AR1, CD44, S1PR4, CD2, ITGB1, CD74, CD4, CXCR4, PTAFR, SELPLG, TGFBR2, VCAM1, ANXA6, KLRD1, CCR7, ITGB7, ITGB2, SORL1, TNFRSF1B, TNFRSF25, CXCR3, RRBP1, ITGAL, GPR65, PTPN6, CD99, PLAUR, FCGR2A, DAB2, LPAR6, KLRC2, SPN, IL7R, FPR1, ALOX5, TLR2, CD46, P2RY13, CD151, ALCAM, PTPRC, FCGR2B, FAS, S1PR5, IFNGR1, ITGA4, CD8A, FPR3, LRP1, PTK2B, IFNGR2, TNFRSF14, RPSA, FCGR1A, C3AR1, TNFRSF1A, CD28
Column: 41467_2024_49916_MOESM12_ESM.xlsx-Mac_AgPres_vs_lymphocytes-Unnamed_3

Genes (68): CXCL16, RTN4, CXCL10, FN1, TFPI, TNFSF13B, HEBP1, MDK, PTPRC, FGA, CCL20, APOA1, NTS, HMGB1, AGT, SERPING1, DSG2, PECAM1, TNFSF12, COL2A1, CDH1, LGALS3, CALM1, HMGB2, RPS19, CALR, ITGB1, AIMP1, AGRN, OCLN, HBEGF, LAMC2, HAS2, HSP90B1, HLA-E, SERPINA1, PTPRF, GSTP1, CXCL3, LRPAP1, SERPINE2, NPW, VEGFA, TIMP1, CALM3, CD320, HLA-DRA, CD99, NAMPT, COL1A1, HLA-A, EFNA1, CALM2, A2M, SAA1, SPP1, ANXA1, HSPG2, ARF1, GRN, TF, CXCL2, C3, APOE, VTN, APP, MIF, AREG
Column: 41467_2024_49916_MOESM12_ESM.xlsx-Mac_AgPres_vs_malignant_cells-Unnamed_2

Genes (65): FCGR2A, TLR2, CD151, FCGR2B, CLEC7A, GPR65, INSR, CD4, PLXNB2, CD99, TNFRSF1B, SORL1, LPAR6, PLAUR, TGFBR2, TNFRSF1A, ANXA6, DSG2, RPSA, CDH1, FPR1, EDNRB, C5AR1, PTAFR, ITGA2, DAB2, LY96, CD47, SDC1, ITGB4, ALOX5, TFRC, MSR1, MET, MYLK, TNFRSF14, NCSTN, FPR3, TGFBR1, ITGB2, CDH17, LRP1, VTN, RACK1, SELENOS, ITGB1, ITGA6, SDC2, FOLR1, TNFRSF12A, ERBB3, EPHB4, C3AR1, ITGA3, AXL, CD74, SCARB1, ATP6AP2, SDC4, CD44, CXCR4, PTPRF, P2RY13, RRBP1, CD46
Column: 41467_2024_49916_MOESM12_ESM.xlsx-Mac_AgPres_vs_malignant_cells-Unnamed_3

Genes (71): RPS19, IL16, AIMP1, MIF, CD40, ITGB1, AREG, XCL2, ADM, HLA-G, C3, CXCL11, ICAM1, HLA-A, CXCL9, NMB, HMGB1, CD28, IFNG, MMP9, TNFSF12, FASLG, ITGB2, A2M, CXCL13, ITGA4, LRPAP1, COL1A1, CALM1, SELL, HEBP1, CCL20, CD58, TNFSF13B, ICAM3, TGFB1, APOE, GRN, VCAM1, HMGB2, TIMP1, PTPRC, ITGAL, CXCL3, ANXA1, CXCL12, PSAP, HSP90B1, NAMPT, APP, ALOX5AP, CD40LG, LGALS3, HLA-DMA, FN1, CD86, CXCL16, GSTP1, SPP1, TNF, RTN4, XCL1, HBEGF, CXCL2, VEGFA, LTB, CALR, CXCL10, ARF1, CD2, HLA-DRA
Column: 41467_2024_49916_MOESM12_ESM.xlsx-RTM_IFN_vs_lymphocytes-Unnamed_2

Genes (74): IL2RA, LRP1, CD47, PTGER4, ITGB5, CXCR6, FCGR2B, AGTRAP, IL2RG, LPAR6, PTGDR, ITGAM, TGFBR2, PTK2B, IFNGR2, C5AR1, IFNAR1, CXCR4, FCGR1A, FCGR2A, ENG, ICAM1, IL7R, CD151, RPSA, ITGB7, ALOX5, CD6, CTLA4, VCAM1, TNFRSF25, CD99, C3AR1, CD2, PTAFR, S1PR4, ITGB2, FPR1, FPR3, ITGAL, SORL1, ANXA6, ITGB1, CD74, ITGAX, TNFRSF1B, CXCR3, ITGA4, PDCD1, FAS, SPN, CD4, CCR7, PLAUR, CD28, LY96, F2R, LILRB1, TNFRSF14, PTPRC, TFRC, CD40LG, RACK1, CD40, CD44, TNFRSF1A, PTGER2, CLEC7A, DAB2, CD8A, GPR65, TLR2, IFNGR1, S1PR5
Column: 41467_2024_49916_MOESM12_ESM.xlsx-RTM_IFN_vs_lymphocytes-Unnamed_3

Genes (75): C3, HLA-DRA, VEGFA, HLA-DMA, ANXA1, APP, OCLN, CXCL12, CXCL16, DSG2, CALM3, VTN, SERPING1, A2M, ITGB1, MDK, HAMP, FN1, SPP1, APOE, LGALS3, MIF, TF, TFPI, SAA1, HLA-E, NPW, AREG, GSTP1, HEBP1, CFH, COL1A1, HLA-A, NAMPT, APOA1, CXCL9, HSPG2, PTPRC, GRN, HMGB2, COL2A1, RPS19, CXCL11, CXCL2, CCL20, PTPRF, HBEGF, CXCL10, FGA, CALM2, AIMP1, TNFSF13B, SEMA3C, CALR, TNFSF12, TIMP1, LRPAP1, AGRN, HAS2, SERPINA1, CD320, AGT, PSAP, TGFB1, RTN4, ARF1, HSP90B1, CXCL3, CD99, MMP9, SERPINE2, NTS, ADM, HMGB1, CALM1
Column: 41467_2024_49916_MOESM12_ESM.xlsx-RTM_IFN_vs_malignant_cells-Unnamed_2

Genes (71): VTN, ITGB2, TNFRSF14, CD4, ALOX5, RAMP1, LRP1, CXCR4, ICAM1, SLC40A1, EPHB4, PLXNB2, TNFRSF12A, FCGR2A, CD40, CD74, C5AR1, CD44, C3AR1, FPR3, ITGA2, ANXA6, LPAR6, LY96, TFRC, CD47, FCGR2B, NRP2, ATP6AP2, CDH1, AGTRAP, ITGAX, MSR1, SDC2, NCSTN, ENG, RACK1, PTAFR, CD151, ITGAM, MET, RPSA, FPR1, TLR2, DAB2, ITGA3, CD46, ITGB5, GPR65, EDNRB, ITGB1, CLEC7A, TNFRSF1B, DSG2, SDC1, FOLR1, SCARB1, MYLK, PTPRF, SDC4, ITGB4, SELENOS, INSR, PLAUR, ABCA1, TGFBR2, TNFRSF1A, ERBB3, ITGA6, PTPRC, CD99
Column: 41467_2024_49916_MOESM12_ESM.xlsx-RTM_IFN_vs_malignant_cells-Unnamed_3

Genes (70): LRPAP1, PLAU, TGFB1, LGALS3, ARF1, RTN4, ITGB1, VEGFA, CALM1, GRN, ITGA4, RPS19, COL1A1, IL10, FASLG, HLA-A, TIMP1, THBS1, CD99, FN1, SPP1, APOE, HMGB2, IFNG, HMGB1, TNF, CXCL2, HBEGF, PTPRC, CALR, NMB, CD2, BTLA, MIF, NAMPT, CXCL3, HLA-E, ANXA1, HLA-DMA, CXCL16, CXCL12, GSTP1, CD320, IGF1, ICAM1, SEMA4D, XCL2, AREG, CD28, CXCL13, TNFSF13B, CD86, PECAM1, SPN, ITGAL, VCAM1, ICAM3, ITGB2, ADM, C3, PSAP, IL16, AIMP1, HLA-DRA, A2M, SELL, LTB, CCL13, XCL1, HSP90B1
Column: 41467_2024_49916_MOESM12_ESM.xlsx-RTM_Int_vs_lymphocytes-Unnamed_2

Genes (75): RRBP1, CD8A, PTGDR, PTK2B, C5AR1, TLR2, LRP1, IFNAR2, IL2RA, FCGR2A, CD47, SPN, CCR1, KLRC2, CALM1, PTPN6, ITGB2, RACK1, TNFRSF1A, S1PR5, IL10RA, PTGER4, IL2RG, ICOS, COLEC12, TGFBR2, CD74, PTPRC, RASA3, CXCR4, DAB2, FAS, PTGER2, CD36, FCGR2B, ICAM1, IL7R, SDC3, CXCR3, CD99, ITGAM, CD2, ANXA6, TFRC, CD6, CXCR6, ITGB1, TNFRSF1B, CD4, CTLA4, IFNGR2, ITGB7, SORL1, ITGAL, ITGA4, CCR7, IFNGR1, SIGLEC1, CD28, NRP1, KLRD1, VCAM1, RPSA, CD44, PLAUR, TNFRSF14, LY96, FCGR1A, CLEC7A, C3AR1, PDCD1, LPAR6, FPR3, S1PR4, CD46
Column: 41467_2024_49916_MOESM12_ESM.xlsx-RTM_Int_vs_lymphocytes-Unnamed_3

Genes (78): SERPING1, NTS, CCL2, SPP1, COL1A1, TF, VTN, PECAM1, APOA1, HSP90B1, LAMC2, HMGB1, THBS1, ADM, LGALS3, CXCL12, HLA-DRA, HMGB2, APOE, TGFB1, PSAP, NAMPT, DSG2, FGA, HSPG2, IGF1, RPS19, SEMA3C, LRPAP1, PTPRF, RTN4, FN1, APP, ANXA1, CD99, COL2A1, A2M, CALM2, CXCL3, MDK, TIMP1, TFPI, C3, HLA-A, NPW, CALM1, PLAU, CALM3, CFH, HBEGF, TNF, SAA1, ITGB1, GSTP1, CALR, GRN, PTPRC, AGRN, CXCL2, HAS2, VEGFA, AREG, HLA-E, ARF1, MIF, CDH1, CXCL10, SERPINE2, HLA-DMA, CD320, CXCL16, AGT, HEBP1, TNFSF13B, OCLN, SERPINA1, AIMP1, CCL20
Column: 41467_2024_49916_MOESM12_ESM.xlsx-RTM_Int_vs_malignant_cells-Unnamed_2

Genes (67): ABCA1, RPSA, SDC3, SDC4, SDC2, LYVE1, CD4, NRP2, CD36, TNFRSF1A, CD44, COLEC12, CD151, CXCR4, RACK1, LTBR, DAB2, ITGB4, CLEC7A, EPHB4, RRBP1, TGFBR2, ERBB3, VTN, TLR2, FCGR2A, C5AR1, CD47, ITGA6, MYLK, FPR3, CD99, LPAR6, AXL, INSR, ITGA3, PTPRF, ATP6AP2, CCR1, PLAUR, ITGB2, LY96, ITGAM, SCARB1, ITGB1, CD46, ANXA6, ICAM1, MSR1, C3AR1, DSG2, PLXNB2, LRP1, FCGR2B, TNFRSF1B, CALM1, MET, ITGA2, CDH17, CD74, NRP1, SDC1, CDH1, TNFRSF14, TFRC, EDNRB, RAMP1
Column: 41467_2024_49916_MOESM12_ESM.xlsx-RTM_Int_vs_malignant_cells-Unnamed_3

Genes (65): LGALS3, CXCL16, ICAM3, PECAM1, ITGB1, C3, HSP90B1, NMB, HLA-A, NAMPT, CXCL3, TNFSF13B, GRN, FN1, HLA-DRA, COL1A1, XCL2, TIMP1, TGFB1, HLA-DMA, IFNG, THBS1, ITGA4, LRPAP1, ADAM9, ARF1, HLA-F, CD2, A2M, CD28, CALM1, ADM, HEBP1, ITGAM, XCL1, RTN4, ITGB2, TNF, GSTP1, CD99, CXCL13, VEGFB, CCL13, SPP1, HLA-E, ANXA1, PTPRC, MIF, CD320, SELL, CXCL2, CD86, APOE, RPS19, FASLG, LTB, VCAM1, HMGB2, PSAP, HMGB1, ICAM1, IL16, ALOX5AP, CALR, AIMP1
Column: 41467_2024_49916_MOESM12_ESM.xlsx-RTM_LA_vs_lymphocytes-Unnamed_2

Genes (64): ITGB7, RACK1, PDCD1, LY96, VCAM1, C5AR1, CD8A, C3AR1, CXCR6, SORL1, ITGAM, FAS, ITGAL, CTLA4, CD74, TNFRSF1B, CD28, CXCR3, CXCR4, PTK2B, ICAM1, CD44, ITGAX, SPN, CD2, PTGDR, S1PR4, TNFRSF14, ITGB2, TNFRSF1A, TFRC, CD36, CD46, PTAFR, FPR3, PTPRC, TGFBR2, ITGB1, DAB2, CCR1, ALOX5, ITGA4, ENG, S1PR5, ANXA6, KLRD1, LRP1, FCGR2B, FCGR2A, CD6, FPR1, PTGER2, RPSA, FCGR1A, IL7R, PTGER4, CD4, CLEC7A, CD47, CCR7, CD99, IFNGR2, IFNGR1, PLAUR
Column: 41467_2024_49916_MOESM12_ESM.xlsx-RTM_LA_vs_lymphocytes-Unnamed_3

Genes (73): CALM3, CFH, NAMPT, SPP1, RTN4, CXCL10, SEMA3C, TF, SERPINE2, CD320, HLA-DMA, GSTP1, HAMP, AGRN, MIF, GRN, APP, FN1, RPS19, APOA1, HMGB1, HSPG2, HLA-DRA, THBS1, VEGFB, ADM, LRPAP1, AREG, DSG2, CD99, APOE, COL2A1, VTN, TFPI, PSAP, PTPRF, ITGB1, LGALS3, NPW, CALM2, CXCL3, SERPING1, CXCL16, MDK, A2M, HEBP1, COL1A1, VEGFA, C3, CCL2, CALM1, AIMP1, SERPINA1, TIMP1, ARF1, HSP90B1, SAA1, CCL20, HAS2, CXCL2, FGA, ADAM9, NTS, HLA-E, OCLN, PECAM1, HLA-A, AGT, CALR, PTPRC, HMGB2, ANXA1, TNFSF13B
Column: 41467_2024_49916_MOESM12_ESM.xlsx-RTM_LA_vs_malignant_cells-Unnamed_2

Genes (64): CDH17, ITGB1, ITGA6, ITGAX, FCGR2A, DSG2, LY96, CD99, RPSA, CD44, FCGR2B, CD46, EPHB4, LRP1, ITGA2, ITGB4, ALOX5, ATP6AP2, TGFBR2, ITGA3, FPR3, TNFRSF1B, DAB2, SCARB1, ENG, CD47, CCR1, CXCR4, FOLR1, TNFRSF1A, NCSTN, SDC4, CD74, SDC2, C3AR1, PTAFR, PLXNB2, ITGB2, NRP2, ANXA6, EDNRB, FPR1, PLAUR, MET, C5AR1, ERBB3, CD151, PTPRC, CDH1, MSR1, TNFRSF14, RACK1, PTPRF, ABCA1, TFRC, CLEC7A, MYLK, INSR, RAMP1, CD36, SDC1, SLC40A1, CD4, ITGAM
Column: 41467_2024_49916_MOESM12_ESM.xlsx-RTM_LA_vs_malignant_cells-Unnamed_3

Genes (68): MIF, HSP90B1, TNFSF13B, PTPRC, GRN, ARF1, NMB, CD320, LRPAP1, CD86, GSTP1, LGALS3, NAMPT, HLA-F, HMGB1, APOE, ITGB1, CXCL16, ADM, ICAM1, VCAM1, CD2, IL10, XCL2, LTB, HLA-E, TGFB1, CXCL13, SPN, THBS1, HLA-DRA, BTLA, FASLG, IL16, HBEGF, CCL20, ITGAM, FN1, HMGB2, ITGA4, ANXA1, CXCL3, COL1A1, VEGFA, HLA-DMA, RPS19, XCL1, PECAM1, CD99, TNF, CD28, SPP1, SELL, PSAP, HLA-A, ICAM3, CALM1, IFNG, GZMB, TIMP1, RTN4, CXCL2, ITGB2, A2M, ALOX5AP, AREG, ITGAL, CALR
Column: 41467_2024_49916_MOESM12_ESM.xlsx-RTM-likeMT_vs_lymphocytes-Unnamed_2

Genes (73): FCGR2B, PTPRC, C5AR1, ALOX5, CD46, CD4, SORL1, TGFBR2, LRP1, ITGB1, FAS, IFNAR2, AGTRAP, IL2RG, CLEC7A, CD99, IL10RA, ITGB7, FPR1, TLR2, NOTCH2, IL7R, PTGER2, RPSA, KLRD1, CTLA4, TFRC, ITGB2, ITGA4, ITGAM, PTGDR, ICAM1, SPN, VCAM1, TNFRSF14, PTGER4, GPR65, RACK1, FCGR2A, CD47, CD6, IFNAR1, FCGR1A, CCR1, IFNGR2, CD8A, ITGAL, CCR7, IL2RA, S1PR4, FCN1, SIGLEC1, CXCR4, PLAUR, ANXA6, TNFRSF1A, CD74, FPR3, C3AR1, CXCR3, LY96, KLRC2, S1PR5, CXCR6, DAB2, CD44, ENG, PDCD1, IFNGR1, CD28, CD2, TNFRSF1B, PTK2B
Column: 41467_2024_49916_MOESM12_ESM.xlsx-RTM-likeMT_vs_lymphocytes-Unnamed_3

Genes (72): NTS, DSG2, CXCL16, RPS19, HSP90B1, HLA-E, EREG, SPP1, AGT, VEGFA, CD99, THBS1, CALR, CCL2, SAA1, AREG, SERPING1, SERPINE2, CXCL10, HLA-A, OCLN, HMGB2, HBEGF, CFH, FGA, HAMP, ADM, LRPAP1, CALM3, COL2A1, APOE, HMGB1, CXCL3, HSPG2, COL1A1, CALM2, CALM1, CCL20, AGRN, LGALS3, HLA-DMA, TIMP1, GRN, A2M, APOA1, PTPRC, TNFSF13B, CXCL2, VTN, ITGB1, COPA, PTPRF, TFPI, NAMPT, ANXA1, HEBP1, HLA-DRA, TF, PECAM1, APP, CD320, FN1, C3, MIF, MDK, RTN4, SERPINA1, HAS2, ARF1, NPW, PSAP, GSTP1
Column: 41467_2024_49916_MOESM12_ESM.xlsx-RTM-likeMT_vs_malignant_cells-Unnamed_2

Genes (71): PTPRF, CD74, ATP6AP2, TFRC, MYLK, CD151, ANXA6, ERBB3, CDH17, ICAM1, AXL, CD46, SORL1, SDC1, C5AR2, FPR1, EPHB4, ITGA6, NOTCH2, LY96, ITGB2, MET, TNFRSF14, PTPRC, ITGB4, EDNRB, SDC2, LYVE1, INSR, ENG, RPSA, GPR65, FCGR2B, CDH1, CD44, RACK1, C3AR1, FPR3, VTN, C5AR1, CD99, PLXNB2, MSR1, LRP1, DSG2, SELENOS, TNFRSF1B, RAMP1, DAB2, PTK2B, CCR1, ITGA2, ABCA1, SLC40A1, TLR2, SCARB1, PLAUR, ITGA3, ALOX5, TGFBR2, CXCR4, FOLR1, FCGR2A, CD4, ITGB1, AGTRAP, ITGAM, SDC4, TNFRSF1A, CD47, CLEC7A
Column: 41467_2024_49916_MOESM12_ESM.xlsx-RTM-likeMT_vs_malignant_cells-Unnamed_3

Paper: PMC11228020 (part 2 of 2)
